Source: Rummagene, which extracts columns of genes from supplementary tables. Genes are given as human symbols even where the study used another organism, and not in the table's order.

Genes (5): HR CACNA1A SGSM3 CFB DBP
Column: 41598_2022_Article_5910.nxml--Group
Caption: at the university and invited and included the first 20 volunteers that applied (aged **1**)  Subject characteristicsMeasureAgeBMISBPMAPDBPHRBIBF

Paper: PMC8821554
